Source: Rummagene, which extracts columns of genes from supplementary tables. Genes are given as human symbols even where the study used another organism, and not in the table's order.

Genes (47): ABL1, ABL2, ABRAXAS1, ACTG1, ACVR2A, ADAMTS20, ADGRA2, ADGRB3, ADGRL3, AFDN, AFF1, AFF3, AKAP9, AKT1, AKT2, AKT3, ALK, AMER1, ANKRD24, APC, AR, ARAF, ARFGAP3, ARFRP1, ARID1A, ARID2, ARNT, ASPSCR1, ASXL1, ATF1, ATM, ATR, ATRX, AURKA, AURKB, AURKC, AXL, B2M, BAP1, BARD1, BCL10, BCL11A, BCL11B, BCL2, BCL2L1, BCL2L2, BCL3
Column: mmc1.docx-1-Hi5_PANEL

Genes (47): BCL6, BCL9, BCOR, BCORL1, BCR, BIRC2, BIRC3, BIRC5, BLM, BLNK, BMPR1A, BOD1L1, BRAF, BRCA1, BRCA2, BRD3, BRINP3, BRIP1, BTK, BUB1B, CACNA1E, CALR, CARD11, CASP8, CBFB, CBL, CCN6, CCND1, CCND2, CCND3, CCNE1, CD74, CD79A, CD79B, CDC73, CDH1, CDH11, CDH2, CDH20, CDH23, CDH5, CDK12, CDK4, CDK6, CDK8, CDKN1B, CDKN2A
Column: mmc1.docx-1-Hi5_PANEL_1

Genes (47): CDKN2B, CDKN2C, CEBPA, CHEK1, CHEK2, CHIC2, CIC, CKS1B, CMPK1, COL1A1, CRBN, CREB1, CREB3L2, CREBBP, CRKL, CRLF2, CRTC1, CSF1R, CSF3R, CSMD3, CSNK2B, CTCF, CTDNEP1, CTNNA1, CTNNB1, CUL3, CYLD, CYP2C19, CYP2D6, DAXX, DCC, DDB2, DDIT3, DDR2, DDX3X, DEK, DICER1, DIS3, DNAH9, DNMT3A, DOT1L, DPYD, DST, EGFR, EGR1, EML4, EMSY
Column: mmc1.docx-1-Hi5_PANEL_2

Genes (47): EP300, EP400, EPCAM, EPHA3, EPHA5, EPHA7, EPHB1, EPHB4, EPHB6, ERBB2, ERBB3, ERBB4, ERCC1, ERCC2, ERCC3, ERCC4, ERCC5, ERG, ESR1, ETS1, ETV1, ETV4, ETV5, ETV6, EWSR1, EXT1, EXT2, EZH2, EZR, FANCA, FANCC, FANCD2, FANCE, FANCF, FANCG, FANCL, FAS, FBXW7, FGA, FGF10, FGF14, FGF19, FGF23, FGF3, FGF4, FGF6, FGFR1
Column: mmc1.docx-1-Hi5_PANEL_3

Genes (47): FGFR2, FGFR3, FGFR4, FH, FIP1L1, FLCN, FLI1, FLT1, FLT3, FLT4, FN1, FOXA1, FOXL2, FOXO1, FOXO3, FOXP1, FOXP4, FUS, FZR1, G6PD, GATA1, GATA2, GATA3, GDNF, GID4, GNA11, GNA13, GNAI3, GNAQ, GNAS, GPS2, GRIN2A, GRM8, GSK3B, GUCY1A2, H1-4, HCAR1, HGF, HIF1A, HLF, HNF1A, HNRNPK, HOOK3, HOXB13, HRAS, HSP90AA1, HSP90AB1
Column: mmc1.docx-1-Hi5_PANEL_4

Genes (47): CILK1, ID3, IDH1, IDH2, IGF1R, IGF2, IGF2R, IKBKB, IKBKE, IKZF1, IL2, IL21R, IL3, IL6ST, IL7R, ING4, INHBA, INPP4B, IRF4, IRF8, IRS2, ITGA10, ITGA9, ITGB2, ITGB3, JAK1, JAK2, JAK3, JUN, KAT6A, KAT6B, KDM5A, KDM5C, KDM6A, KDR, KEAP1, KIT, KLF6, KLHL6, KMT2A, KMT2C, KMT2D, KNL1, KRAS, LAMP1, LCK, LIFR
Column: mmc1.docx-1-Hi5_PANEL_5

Genes (47): LPP, LRP1B, LTF, LTK, MAF, MAFB, MAGEA1, MAGI1, MALT1, MAML2, MAP2K1, MAP2K2, MAP2K4, MAP3K1, MAP3K7, MAPK1, MAPK8, MARK1, MARK4, MAX, MBD1, MCL1, MDM2, MDM4, MECOM, MED12, MEF2B, MEN1, MET, MITF, MLF1, MLH1, MLH3, MLLT1, MLLT10, MLLT3, MMP2, MN1, MNX1, MPL, MRE11, MRTFA, MSH2, MSH3, MSH6, MTOR, MTR
Column: mmc1.docx-1-Hi5_PANEL_6

Genes (47): MTRR, MUC1, MUTYH, MYB, MYC, MYCL, MYCN, MYD88, MYH11, MYH9, NBN, NCOA1, NCOA2, NCOA4, NCOR2, NF1, NF2, NFE2L2, NFKB1, NFKB2, NFKBIA, NIN, NKX2-1, NLRP1, NOTCH1, NOTCH2, NOTCH4, NPM1, NRAS, NSD1, NSD2, NTHL1, NTRK1, NTRK2, NTRK3, NUMA1, NUP214, NUP93, NUP98, PAK3, PALB2, PARP1, PAX3, PAX5, PAX7, PAX8, PBRM1
Column: mmc1.docx-1-Hi5_PANEL_7

Genes (47): PBX1, PCDHAC2, PDE4DIP, PDGFB, PDGFRA, PDGFRB, PDK1, PER1, PGAP3, PHF6, PHLPP2, PHOX2B, PIK3C2B, PIK3C3, PIK3CA, PIK3CB, PIK3CD, PIK3CG, PIK3R1, PIK3R2, PIM1, PKD1L2, PKHD1, PLAG1, PLCG1, PLCG2, PLEKHG5, PML, PMS1, PMS2, POLD1, POLE, POT1, POU5F1, PPARG, PPP2R1A, PPP6C, PRCC, PRDM1, PRDM16, PREX2, PRKAR1A, PRKDC, PSIP1, PTCH1, PTEN, PTGS2
Column: mmc1.docx-1-Hi5_PANEL_8

Genes (47): PTPN11, PTPRD, PTPRT, RAC1, RAD21, RAD50, RAD51, RAD51C, RAD51D, RAF1, RALGDS, RARA, RB1, RBM15, RECQL4, REL, RET, RHOH, RICTOR, RNASEL, RNF2, RNF213, RNF43, ROS1, RPL22, RPN1, RPS6KA2, RPTOR, RRM1, RUNX1, RUNX1T1, SAMD9, SBDS, SDHA, SDHAF2, SDHB, SDHC, SDHD, SETBP1, SETD2, SF3B1, SGK1, SH2B3, SH2D1A, SMAD2, SMAD4, SMARCA4
Column: mmc1.docx-1-Hi5_PANEL_9

Genes (46): SMARCB1, SMC1A, SMC3, SMO, SMUG1, SNX31, SOCS1, SOCS3, SOX10, SOX11, SOX2, SP140, SPEN, SPI1, SPOP, SRC, SRSF2, SS18L1, SSX1, SSX2, SSX4, STAG2, STAT3, STAT4, STK11, STK36, SUFU, SUZ12, SYK, SYNE1, SYT1, TAF1, TAF1L, TAL1, TBX22, TCF12, TCF3, TCF7L1, TCF7L2, TCL1A, TENT5C, TERT, TET1, TET2, TFE3, TGFB1
Column: mmc1.docx-1-Hi5_PANEL_10

Genes (46): TGFBR2, TGM7, THBS1, TIMP3, TLR2, TLR4, TLX1, TMEM127, TMEM216, TMPRSS2, TNFAIP3, TNFRSF14, TNK2, TOP1, TP53, TPM3, TPR, TRAF3, TRIM24, TRIM33, TRIP11, TRRAP, TSC1, TSC2, TSHR, TYK2, U2AF1, UBR5, UGT1A1, UMODL1, USP9X, VHL, WAS, WRN, WT1, XPA, XPC, XPO1, XRCC2, ZMYM2, ZNF217, ZNF384, ZNF521, ZNF703, ZRSR2, ZSWIM4
Column: mmc1.docx-1-Hi5_PANEL_11

Genes (21): AKT1, ALK, AR, ARAF, BRAF, BTK, CBL, CDK4, CHEK2, CSF1R, CTNNB1, DDR2, EGFR, ERBB2, ERBB4, ESR1, EZH2, FGFR1, FGFR2, FGFR3, FLT3
Column: mmc1.docx-2-ONCOMINE_PANEL

Genes (22): FOXL2, GATA2, GNA11, GNAQ, GNAS, HNF1A, HRAS, IDH1, IDH2, JAK1, JAK2, JAK3, KDR, KIT, KNSTRN, KRAS, MAGOH, MAP2K1, MAP2K2, MAPK1, MAX, MED12
Column: mmc1.docx-2-ONCOMINE_PANEL_1

Genes (21): MET, MTOR, MYD88, NFE2L2, NRAS, PDGFRA, PIK3CA, PPP2R1A, PTPN11, RAC1, RAF1, RET, RHEB, RHOA, SF3B1, SMO, SPOP, SRC, STAT3, U2AF1, XPO1
Column: mmc1.docx-2-ONCOMINE_PANEL_2

Genes (21): AKT2, AKT3, AXL, CCND1, CDK6, ERCC2, FGFR4, H3-3A, H3C2, MAP2K4, MDM4, MYC, MYCN, NTRK1, NTRK2, PDGFRB, PIK3CB, ROS1, SMAD4, TERT, TOP1
Column: mmc1.docx-2-ONCOMINE_PANEL_3

Genes (16): ATM, BAP1, BRCA1, BRCA2, CDKN2A, FBXW7, MSH2, NF1, NF2, NOTCH1, PIK3R1, PTCH1, PTEN, RB1, SMARCB1, STK11
Column: mmc1.docx-2-ONCOMINE_PANEL_4

Genes (16): ARID1A, ATR, ATRX, CDK12, CDKN1B, CDKN2B, CHEK1, CREBBP, FANCA, FANCD2, FANCI, MLH1, MRE11, TP53, TSC1, TSC2
Column: mmc1.docx-2-ONCOMINE_PANEL_5

Genes (16): MSH6, NBN, NOTCH2, NOTCH3, PALB2, PMS2, POLE, RAD50, RAD51, RAD51B, RAD51C, RAD51D, RNF43, SETD2, SLX4, SMARCA4
Column: mmc1.docx-2-ONCOMINE_PANEL_6

Genes (24): AKT1, AR, CCND1, CCNE1, CDK4, CDK6, EGFR, ERBB2, FGFR1, FGFR2, FGFR3, FGFR4, FLT3, IGF1R, KIT, KRAS, MDM2, MDM4, MET, MYC, MYCL, MYCN, PDGFRA, PIK3CA
Column: mmc1.docx-2-ONCOMINE_PANEL_7

Genes (23): AKT2, AKT3, ALK, AXL, BRAF, CCND2, CCND3, CDK2, CDKN2A, CDKN2B, ESR1, FGF19, FGF3, NTRK1, NTRK2, NTRK3, PDGFRB, PIK3CB, PPARG, RICTOR, TERT, TSC1, TSC2
Column: mmc1.docx-2-ONCOMINE_PANEL_8

Genes (17): ALK, AXL, BRAF, EGFR, ERBB2, ERG, ETV1, ETV4, ETV5, FGFR1, FGFR2, FGFR3, NTRK1, NTRK3, PDGFRA, PPARG, RAF1
Column: mmc1.docx-2-ONCOMINE_PANEL_9

Genes (16): AKT2, AR, BRCA1, BRCA2, CDKN2A, ESR1, FGR, FLT3, JAK2, KRAS, MDM4, MET, MYB, MYBL1, RET, ROS1
Column: mmc1.docx-2-ONCOMINE_PANEL_10

Genes (17): NF1, NOTCH1, NOTCH4, NRG1, NTRK2, NUTM1, PDGFRB, PIK3CA, PRKACA, PRKACB, PTEN, RAD51B, RB1, RELA, RSPO2, RSPO3, TERT
Column: mmc1.docx-2-ONCOMINE_PANEL_11

Paper: PMC10876574
